Paper: PMC7775281
Gene lists read by software from the paper's tables and supplementary files (Rummagene). Names were converted to human gene symbols, whatever the organism studied; row order is not kept.

Column: v1.xml-Table_1-PLD
Genes (5): PLD1, PLD3, PLD4, PLD2, PLD5
